Paper: PMC11539861
Source: Rummagene, which extracts columns of genes from supplementary tables. Genes are given as human symbols even where the study used another organism, and not in the table's order.

Column: jir-17-8117.nxml-Table_2-Mitochondrial_Genes
Genes (33): ALDH18A1 APEX2 BAK1 BID CASP3 CDC25C CKLF CPOX DAP3 DTYMK HSD17B8 HTATIP2 MCTS1 MTHFD1L MTHFD2 NME1 NUP37 P4HB PAICS PIF1 PMAIP1 POLR2G PSMA1 PSMA5 PSMA7 PYCR1 RAN RECQL4 SLC25A19 SLC25A22 SLC25A23 TIMCC YARS2

Column: jir-17-8117.nxml-Table_2-Mitochondrial_Genes_1
Genes (33): ACACA ALDH1L2 ATAD3A C1QBP CDK5RAP1 COQ2 DGUOK DNA2 ELAC2 ETHE1 FKBP10 FLAD1 GLRX2 GLRX3 GPN1 IFT25 LAP3 METTL8 MRPL51 NUDT5 PDZD11 PGAM5 PUS1 RNASEH1 RPL26L1 SND1 SNRPG TOMM34 TOMM40 TRIAP1 TXNDC12 TXNRD1 VBP1
